Paper: PMC9886283 (part 144 of 238)
Gene lists read by software from the paper's tables and supplementary files (Rummagene). Names were converted to human gene symbols, whatever the organism studied; row order is not kept.

Column: Table1.XLSX-target_module_dn_symbol-Unnamed_100
Caption: Click here for additional data file
Genes (2440): A2M AAMDC AAR2 AARS1 AASS ABCA8 ABCB6 ABCC4 ABCC6 ABCD1 ABCE1 ABCF1 ABCF3 ABCG4 ABHD14A ABHD2 ABI1 ACADM ACADVL ACAN ACAP1 ACAT1 ACAT2 ACBD3 ACBD4 ACIN1 ACKR1 ACKR3 ACLY ACSL3 ACTB ACTMAP ACTN2 ACTR6 ACVR1 ACVRL1 ADAM17 ADAM28 ADAM30 ADAMTS6 ADAMTSL3 ADAP1 ADD1 ADGRA2 ADGRE5 ADGRF5 ADGRL4 ADH1B ADI1 ADM ADO ADTRP AFAP1 AFF4 AGA AGBL5 AGGF1 AGO2 AGRN AHCY AHDC1 AIF1 AIFM1 AK1 AK5 AKAP10 AKAP7 AKAP9 AKR7A2 AKT1 ALDH1B1 ALDH1L1 ALDH5A1 ALDH9A1 ALDOA ALG3 ALOX5 ALOX5AP ALOXE3 AMD1 ANAPC1 ANAPC13 ANAPC5 ANGEL1 ANGPTL4 ANKMY1 ANKRD1 ANKRD11 ANKRD28 ANO10 ANO2 ANP32A ANP32B ANXA11 ANXA2 ANXA5 ANXA7 AOC2 AP2M1 AP2S1 AP4E1 AP4M1 APAF1 APBB3 APC APEH APH1A APH1B APOBEC3C APOBEC3G APOBR APOM APP APPL1 AQP7 ARAF ARFGEF1 ARFIP2 ARHGAP1 ARHGAP11A ARHGAP35 ARHGDIB ARHGEF11 ARHGEF15 ARHGEF16 ARHGEF2 ARHGEF4 ARHGEF7 ARHGEF9 ARID4A ARL15 ARL2 ARL6IP1 ARL6IP4 ARMCX6 ARPC1B ARPC5 ARPC5L ARPP19 ARSA ARSB ARSF ASAH1 ASB8 ASCC1 ASCC3 ASF1B ASIC3 ASPH ASPM ASRGL1 ASS1 ASXL1 ATAD2 ATF1 ATG3 ATG4B ATM ATMIN ATOSB ATP10D ATP11B ATP13A1 ATP13A2 ATP1A3 ATP1B1 ATP2A2 ATP2A3 ATP5F1E ATP5MC2 ATP5MJ ATP5PD ATP5PO ATP6AP1 ATP6V0E1 ATP6V1A ATP6V1D ATP6V1E1 ATP6V1F ATP7A ATPAF2 ATRAID ATRNL1 AUH AUNIP AURKA AVEN B2M B3GAT3 B3GNT4 B4GALNT1 B4GALT4 B4GALT7 B4GAT1 B9D2 BABAM1 BAG6 BAK1 BANF1 BAZ1A BAZ1B BBC3 BBLN BBS4 BBX BCAP29 BCAS2 BCL11B BCL2L2 BCL3 BCL7B BDNF BEAN1 BEST1 BET1L BFSP1 BGN BHLHE40 BICC1 BICDL1 BIRC5 BLCAP BLMH BLNK BLTP2 BLVRA BLVRB BMERB1 BMI1 BMP5 BMS1 BNC1 BNIP2 BNIP3 BOP1 BPNT2 BRAP BRD3 BRINP2 BRINP3 BRPF1 BTN3A2 BUB1B BUD23 BUD31 BZW1 C10orf88 C12orf43 C14orf132 C1GALT1C1 C1QBP C1orf216 C3AR1 C3orf18 C5AR1 C5orf15 C6orf62 CA14 CA5B CAB39 CACFD1 CACNA1C CACNA1D CACNA1I CACNA2D1 CACYBP CADPS2 CALB2 CALML4 CAMK1G CAMKMT CAMSAP2 CAMTA2 CAP1 CAPG CAPN11 CAPZA1 CAPZA2 CAPZB CARF CARM1 CARTPT CASC3 CASK CASKIN2 CASP1 CASP2 CASP3 CASP4 CASP5 CAST CBFA2T2 CBFB CBL CBLB CBLN1 CBR1 CBS CBX3 CBX5 CBX7 CBX8 CCDC106 CCDC177 CCDC186 CCDC57 CCDC59 CCDC85B CCHCR1 CCK CCL11 CCL20 CCN5 CCNA2 CCNB1 CCNB1IP1 CCNB2 CCND3 CCPG1 CCR4 CCS CCT2 CCT4 CCT7 CD151 CD164 CD200 CD2AP CD37 CD40 CD44 CD59 CD63 CD68 CD7 CD74 CD79B CD81 CD82 CD86 CD8A CD9 CD93 CDC123 CDC20 CDC25B CDC37L1 CDC42EP1 CDC6 CDC7 CDCA4 CDCA8 CDH3 CDIP1 CDK1 CDK19 CDK2 CDK20 CDK2AP1 CDK2AP2 CDK5RAP3 CDKN1B CDKN3 CDON CDS1 CDS2 CDV3 CEBPB CELSR1 CENPA CENPE CENPF CEP55 CEP57 CES2 CETN3 CFAP20 CFAP46 CHAF1B CHD4 CHKB CHMP3 CHMP4A CHPF CHPF2 CHPT1 CHRDL1 CHST3 CIAO2B CISD1 CIT CITED2 CLASP2 CLCA4 CLCC1 CLCN3 CLCN4 CLCN6 CLDN5 CLDN8 CLEC16A CLIC1 CLIC4 CLINT1 CLP1 CLSTN1 CLSTN2 CLTA CLTC CLUH CMC2 CNDP2 CNIH1 CNN1 CNNM1 CNOT9 CNPY3 CNR2 COA1 COA3 COASY COG2 COG4 COG7 COIL COL1A1 COL21A1 COL4A1 COL4A2 COL4A3 COL4A4 COL8A1 COMMD10 COMMD4 COPB1 COPS2 COPS3 COQ2 COQ3 CORO1C COTL1 COX15 COX17 COX5B COX6A1 COX6B1 COX8A CPA3 CPE CPEB1 CPLX2 CPM CPNE3 CPNE7 CPSF6 CPT1A CPTP CRB1 CRCP CREB1 CRK CRLF3 CROCC CROT CRYZ CSE1L CSK CSNK1E CSNK2A1 CSNK2A2 CSPG5 CSRNP3 CSRP1 CSTF1 CSTF2 CTBP1 CTIF CTNNAL1 CTNND1 CTNS CTPS1 CTSL CTSS CUEDC2 CUL1 CUL9 CX3CL1 CXCL9 CXCR3 CYCS CYFIP2 CYP2C18 CYP7B1 CYREN CYTH2 CYTIP DAB2 DAG1 DAP3 DARS1 DBF4 DCAF11 DCAF17 DCK DCLK2 DCLRE1B DCLRE1C DCTD DCTN2 DCTN3 DCTPP1 DCXR DDB2 DDR1 DDR2 DDRGK1 DDT DDX18 DDX39A DDX46 DDX49 DDX50 DDX52 DDX54 DDX6 DEGS1 DENND2A DENND4C DEPP1 DERA DERL1 DESI2 DGCR2 DGCR8 DGKQ DHCR24 DHRS7 DHTKD1 DHX15 DHX40 DIAPH1 DIP2A DIP2C DIRAS2 DKK3 DLAT DLD DLL3 DLST DMAC2L DMPK DNAJA2 DNAJA3 DNAJB1 DNAJB5 DNAJB6 DNAJC10 DNAJC22 DNAJC4 DNAJC8 DNAJC9 DNASE2 DNM1L DNMT3A DOC2A DOCK9 DONSON DOP1A DPF1 DPF3 DPH2 DPH5 DPP6 DPT DPYSL3 DPYSL4 DRAP1 DSC2 DSCC1 DSTN DTL DUSP12 DUSP14 DUSP2 DUSP26 DUSP3 DUSP6 DYM DYNC1LI1 DYNLL1 DYNLRB1 DYRK1A E2F4 EBP ECD ECI1 ECI2 ECSIT ECT2 EDEM1 EDF1 EDIL3 EDN1 EDNRA EEF1A1 EEF1D EFCAB11 EFCAB14 EFCC1 EFHD1 EFNA3 EFR3A EGFL6 EGLN3 EHMT1 EIF1 EIF2B5 EIF2D EIF2S3 EIF3F EIF3K EIF3L EIF4A1 EIF4EBP1 EIF5 EIF5A ELF1 ELF2 ELL ELMO3 EMC3 EMD EMP3 ENDOG ENO2 ENO3 ENSA ENTPD1 EPB41L4B EPHA4 EPHA5 EPN3 ERBB3 ERCC8 ERG28 ERGIC3 ERH ERI2 ERICH1 ERLIN1 ERN1 ERO1A ERP29 ERP44 ESD ESYT1 ETHE1 ETV7 EXD2 EXOSC2 EXOSC8 EXT1 EXTL1 EYA2 FABP5 FABP6 FADS2 FAF1 FAM110B FAM114A1 FAM131B FAM13B FAM162A FAM163A FAM171A1 FAM222B FAM234B FAM8A1 FANCE FANCI FANCL FAR2 FARSA FAT1 FAU FAXDC2 FBL FBN2 FBXL18 FBXO21 FBXO9 FCGR2B FCHO1 FDFT1 FDPS FECH FEN1 FERMT1 FERMT2 FEZF2 FFAR3 FGF14 FGF5 FHL1 FHL2 FIBP FIRRM FIS1 FKBP1A FKBP3 FKBP8 FKTN FLNC FLOT2 FNDC3B FOCAD FOLR3 FOXC2 FOXD2 FOXM1 FOXN1 FOXO3 FOXRED2 FPR3 FRMPD1 FRMPD4 FRS2 FSTL1 FTSJ3 FUBP1 FUT1 FUZ FXR1 FYN FZD1 FZD9 FZR1 G3BP1 G3BP2 GAB2 GABPA GABPB1 GABRA4 GABRB1 GADD45G GAGE1 GAL GALNT1 GALNT11 GAN GAR1 GATAD2A GBX2 GCAT GCHFR GCK GDAP2 GDE1 GDPD2 GEMIN2 GEMIN4 GEMIN6 GFPT1 GFUS GGCT GGNBP2 GHITM GIMAP5 GIPC1 GJA4 GJA5 GLB1 GLG1 GLI3 GLOD4 GLRX3 GLYAT GMDS GNAI2 GNAS GNB2 GNB5 GNL3 GNPDA1 GNRH1 GOLGA5 GOLGA8A GOLGB1 GOLM1 GOLPH3 GON4L GPAA1 GPATCH2L GPM6A GPN3 GPNMB GPR132 GPR137B GPR176 GPR39 GPR4 GPRASP1 GPS1 GPSM2 GPX1 GRAMD1C GREB1 GRHL2 GRIN1 GRK3 GRN GRSF1 GRWD1 GSDMB GSS GSTK1 GTF2A2 GTF2H4 GTF3C3 GTPBP2 GTPBP4 GTSE1 GUSB GYS1 H1-2 H2AC13 H2AC6 H2AX H2AZ1 H2BC12 H3-3B HACD3 HADH HAL HARS2 HAUS4 HAX1 HBP1 HCFC1 HDHD5 HEATR3 HEBP1 HECTD3 HES2 HEY1 HGH1 HIGD1A HIGD1B HIGD2A HILPDA HJURP HK1 HLA-B HLTF HMG20A HMG20B HMGB2 HMGCS1 HMOX1 HNRNPA1 HNRNPA2B1 HNRNPAB HNRNPD HNRNPF HOXA10 HOXA4 HOXC4 HOXD10 HPCAL1 HPGD HPS1 HPS4 HPS5 HPSE2 HRAS HRH3 HRK HS2ST1 HSD17B2 HSF2 HSF4 HSP90AA1 HSPB1 HSPB3 HSPB7 HSPBP1 HSPD1 HTATSF1 HTN3 HTR1E IARS1 IARS2 IBTK ICAM5 ICE1 ICMT ID3 IDI1 IER3 IFITM2 IFITM3 IFNAR1 IFNGR2 IFRD2 IFT122 IFT140 IFT38 IFT56 IFT81 IGBP1 IGFBP4 IGFBP6 IGSF9B IKZF2 IL11RA IL12RB2 IL18RAP IL1A IL1R1 IL1R2 IL1RAPL1 IL21R IL36R ILK ILRUN IMPA2 IMPACT IMPDH1 INA INCENP INPP5K INPPL1 INSIG1 INTS3 INTS6 INTS7 IPCEF1 IPPK IQCE IQCK IQSEC1 IRAK3 IRX4 ISCA1 IST1 ITFG1 ITGB1 ITGB1BP1 ITGB3BP ITGB5 ITM2A ITSN1 JADE1 JADE2 JMJD6 JPT1 JTB KALRN KANSL1L KANSL2 KARS1 KAT2B KAT6B KAZALD1 KAZN KBTBD11 KCMF1 KCNA1 KCNB1 KCND1 KCNH6 KCNIP2 KCNJ3 KCNJ9 KCNK12 KCNQ2 KCNV1 KCTD14 KCTD15 KCTD17 KDELR2 KDM1A KDM2A KDM6B KEAP1 KERA KHDRBS1 KHDRBS2 KHK KHNYN KIAA0040 KIF11 KIF14 KIF15 KIF18A KIF18B KIF1A KIF1B KIF20A KIF22 KIF23 KIF2C KIF3C KIF4A KIF5A KIFC1 KIN KITLG KLF13 KLHDC2 KLHDC3 KLHL18 KLHL24 KLHL36 KLK1 KLK13 KLRG1 KPNA2 KPNA3 KREMEN2 KRR1 KRT10 KRT14 KRT23 KRT32 KRT37 KRT5 KRT75 KRT8 KRT9 KYAT1 L2HGDH L3MBTL1 LAMA2 LAMB4 LAMP2 LAMP5 LAMTOR3 LAMTOR5 LAP3 LAPTM5 LARGE1 LASP1 LATS1 LBR LCMT2 LCOR LDHB LDLRAD4 LDLRAP1 LEPR LETMD1 LFNG LGALS1 LGALS3BP LGALS8 LGALS9 LGMN LHCGR LHFPL2 LIG1 LILRA2 LILRA3 LIN37 LIN7C LLGL1 LMNB1 LMNB2 LMTK2 LPCAT4 LPIN2 LRFN3 LRIG2 LRP10 LRPAP1 LRRC14 LRRC17 LRRC59 LRRN2 LSG1 LSM12 LSM14B LSM3 LSM4 LSM5 LSM7 LTB4R LUC7L2 LY6G5C LY6H LYPLA1 LYPLA2 LZTR1 MAB21L4 MACF1 MACROD1 MAD2L1 MAGED1 MAK MALL MAML1 MAN2B1 MAN2B2 MAN2C1 MANSC1 MAOA MAP1LC3B MAP2 MAP2K1 MAP2K2 MAP2K3 MAP2K4 MAP2K6 MAP2K7 MAP3K2 MAP3K4 MAP4K4 MAP9 MAPK6 MAPK7 MAPKBP1 MARCKSL1 MARK1 MAST4 MATN2 MATR3 MAZ MB MBD1 MBTD1 MCM10 MCM3 MCM5 MCM6 MCPH1 MCTS1 MDM4 MDN1 ME1 MED13L MED14 MED28 MEF2A MEF2D MEPCE MEST METRN METTL17 METTL25B METTL2B METTL3 METTL8 METTL9 MEX3C MEX3D MFAP3 MFGE8 MFHAS1 MFNG MGAT3 MGAT4C MICA MICAL2 MICAL3 MICB MID1IP1 MID2 MIF MIS12 MIS18A MISP MKI67 MKNK1 MKNK2 MKRN2 MLEC MLF1 MLST8 MMADHC MMP15 MMP17 MMP24 MMP27 MMP28 MOB3B MOG MOGS MORC4 MORF4L1 MOSPD1 MPC1 MPC2 MPST MPZL2 MRE11 MRFAP1L1 MRPL12 MRPL17 MRPL19 MRPL20 MRPL23 MRPL39 MRPL4 MRPL42 MRPL46 MRPL49 MRPL58 MRPL9 MRPS12 MRPS15 MRPS16 MRPS2 MRPS22 MRPS28 MRPS30 MRPS31 MRPS33 MRPS34 MRPS35 MRPS7 MS4A2 MSH6 MSL1 MSR1 MT1F MT3 MTCH2 MTDH MTERF3 MTF1 MTF2 MTG1 MTNAP1 MTOR MTREX MTSS2 MVP MXD3 MXRA5 MYBPH MYCBP MYD88 MYDGF MYF5 MYG1 MYL12A MYL12B MYL5 MYLIP MYO15B MYOZ1 N4BP1 N4BP2L1 N4BP3 NABP1 NACA NACC2 NADK NAIP NARS1 NARS2 NBEA NBL1 NBR1 NCAM1 NCAPD2 NCAPG2 NCBP1 NCK2 NCOA2 NCOA6 NDC1 NDOR1 NDUFA1 NDUFA3 NDUFA8 NDUFA9 NDUFAF4 NDUFB1 NDUFB11 NDUFB3 NDUFC1 NDUFV2 NEB NEBL NECAB2 NEDD4 NEDD4L NEIL3 NEK1 NEK11 NEK2 NEK4 NELFB NELFCD NELL2 NENF NES NET1 NEU3 NEURL1 NF2 NFASC NFE2L2 NFIB NFIC NFKBIL1 NFS1 NFU1 NFYC NGDN NHERF2 NIF3L1 NIPA2 NIPSNAP1 NIPSNAP3B NIT2 NKX3-1 NMB NME4 NMT1 NMU NNT NOL3 NOL9 NOLC1 NONO NOP16 NOP56 NOTCH1 NOTCH4 NPC2 NPDC1 NPLOC4 NPR3 NPRL3 NR0B2 NR2C2 NR4A3 NR6A1 NRBF2 NRDE2 NRIP1 NRN1 NSDHL NSG1 NSL1 NSMCE4A NT5DC2 NTAN1 NTF3 NTSR2 NUBP2 NUBPL NUCKS1 NUDC NUDCD3 NUMA1 NUP107 NUP37 NUP54 NUP58 NUP62 NUP85 NUP93 NVL NXPE3 NXT1 OAZ1 OFD1 OGG1 OPLAH OPRL1 OR10H3 OR12D2 ORC1 ORC4 ORC6 ORM1 ORMDL2 OSBP2 OSBPL10 OSER1 OSGEP OSGIN1 OTUB1 OXA1L OXLD1 OXSR1 P2RX4 P2RY13 P3H2 P3H3 P4HA1 PAAF1 PABPC1 PACC1 PAF1 PAFAH1B3 PAICS PAIP1 PAK4 PAK5 PAOX PAPOLG PAPSS2 PARD6A PARK7 PARL PARN PARP2 PARP4 PATZ1 PBK PBRM1 PBXIP1 PCBD1 PCBP2 PCBP4 PCCA PCCB PCDH17 PCDHB3 PCDHGA3 PCLAF PCM1 PCMT1 PCNA PCNP PCOLCE2 PCP4 PCYT1A PDCD11 PDCD6IP PDE1B PDE5A PDE6B PDE6D PDE8A PDE9A PDHA1 PDHB PDIA4 PDIA5 PDLIM1 PDLIM2 PDLIM5 PDLIM7 PDPR PDZD8 PDZRN3 PEBP1 PECR PEMT PER2 PEX1 PEX5L PFAS PFKM PFKP PFN2 PGAM1 PGD PGK1 PGPEP1 PGRMC1 PGRMC2 PHB2 PHC2 PHC3 PHF10 PHKA2 PHKG2 PHYH PI4K2A PI4KB PIAS4 PIDD1 PIGB PIGG PIGN PIGT PIK3C2G PIK3R4 PIN1 PINK1 PIP4K2B PITPNA PITRM1 PKN1 PKP2 PLA2G3 PLA2R1 PLAA PLAAT1 PLAU PLCD1 PLCG1 PLCH2 PLEKHA1 PLEKHA5 PLEKHF1 PLEKHM1 PLK1 PLK3 PLLP PLOD1 PLOD2 PLPP2 PLPPR1 PLVAP PLXNA1 PLXNA3 PLXNB2 PMAIP1 PMF1 PMP2 PMPCA PMPCB PMVK PNISR PNKP PNPLA2 PNPLA4 PNPO POFUT1 POGK POLA1 POLA2 POLB POLD1 POLD2 POLDIP3 POLE POLR1D POLR2A POLR2G POLR2H POLR2I POLR2L POLR3D POLR3G POMP PON2 PON3 POP4 POU2AF1 POU3F3 POU6F1 PPAT PPDPF PPFIA2 PPIA PPIC PPIE PPIH PPIL2 PPL PPP1CA PPP1CC PPP1R10 PPP1R2 PPP1R26 PPP1R37 PPP1R3C PPP1R9A PPP2R2A PPP2R3C PPP2R5A PPP3CC PPP4R2 PRAMEF10 PRC1 PRCC PRDM10 PRDM13 PRDM2 PRDX3 PREB PREP PRKAB1 PRKACA PRKAG1 PRKAG2 PRKCA PRKD2 PRKDC PRKG1 PRMT5 PROS1 PRPF19 PRPF39 PRPF4 PRPF40A PRPH2 PRPS2 PRR7 PRRC2B PRRG2 PRRG4 PRSS16 PRSS53 PRUNE2 PSIP1 PSKH1 PSMA3 PSMA4 PSMB10 PSMB5 PSMB6 PSMB7 PSMC4 PSMD10 PSMD11 PSMD12 PSMD14 PSMD2 PSMD3 PSMD4 PSMD8 PSMD9 PSME1 PSME2 PSME3 PSME4 PSMG1 PSMG2 PSPH PTAFR PTBP1 PTBP2 PTCD3 PTCH2 PTDSS2 PTGFR PTK7 PTMA PTOV1 PTP4A2 PTPN1 PTPN12 PTPN18 PTPN22 PTPN4 PTPRA PTPRB PTPRD PTPRH PTPRN PTPRZ1 PTTG1 PTX3 PUDP PUF60 PUS7L PVR PWP1 PXN PYGB PYGL PYGO1 QDPR R3HCC1L RAB11A RAB1B RAB27A RAB29 RAB3GAP2 RAB4B RAB5A RAB5B RAB5C RAB5IF RACGAP1 RAD21 RAD23B RAD52 RAE1 RALGAPB RALY RALYL RAMP2 RAN RANBP1 RANBP2 RAP1GDS1 RAP2B RAPSN RARRES1 RASGRP1 RASL10A RASL11B RASSF8 RBCK1 RBM14 RBM15 RBM19 RBM23 RBM34 RBM41 RBM42 RBM8A RBMX RBPJ RCN2 RDH11 RDH14 RDH5 RECQL5 RELA RENBP RERGL RETREG3 RFC4 RFK RFNG RFPL2 RFTN1 RFX3 RFX5 RFXANK RGL2 RHCE RHOA RHOC RHOF RHOT2 RIC3 RIC8A RIPOR1 RIPOR2 RIT1 RMI1 RMND5A RNASE1 RNASEH2A RNF126 RNF167 RNF170 RNF2 RNF216 RNF220 RNF38 RNFT2 RNH1 RNMT RNPS1 ROBO4 ROCK2 ROR2 RPA1 RPA2 RPA3 RPA4 RPH3AL RPL12 RPL13A RPL17 RPL23A RPL27 RPL27A RPL28 RPL29 RPL31 RPL34 RPL35A RPL36AL RPL37A RPL4 RPL41 RPL5 RPL6 RPL7A RPLP1 RPLP2 RPN1 RPN2 RPRD1A RPRM RPS14 RPS15A RPS19 RPS2 RPS24 RPS27 RPS27A RPS27L RPS29 RPS4Y1 RPS6KA2 RPS6KA6 RPS8 RPS9 RPSA RRAD RRAS2 RRP1 RRP15 RRP1B RRP9 RRS1 RSAD1 RSBN1 RSPH14 RSU1 RTCB RTL8C RTN1 RUBCN RUBCNL RUFY3 RUNX1T1 RYR1 RYR3 S100A10 S100A13 S100A4 S100A9 SAC3D1 SACM1L SACS SAE1 SAMM50 SAT1 SAV1 SCAF8 SCAPER SCARB2 SCCPDH SCFD1 SCGB1D2 SCN3B SCNN1D SCO2 SCP2 SCPEP1 SCRIB SDC1 SDHA SDR39U1 SEC11A SEC13 SEC23IP SEC61A1 SEC61G SECISBP2L SEH1L SELENOT SEMA3B SEMA3G SEMA4A SEMA4C SEMA6B SENP3 SEPHS1 SERBP1 SERGEF SERINC3 SERP1 SERPINB4 SERPINE1 SERPINE2 SETD5 SF3A1 SF3B1 SF3B3 SF3B4 SFMBT1 SFPQ SFXN1 SGCB SH2D3A SH3GL1 SH3GL3 SH3PXD2A SIGLEC9 SIKE1 SIL1 SIM1 SINHCAF SIPA1 SIRT2 SIRT3 SIRT4 SIRT5 SIT1 SKIC2 SKIC3 SKIC8 SKP1 SKP2 SLA SLBP SLC11A2 SLC12A8 SLC14A1 SLC16A2 SLC16A7 SLC17A5 SLC19A1 SLC1A2 SLC1A6 SLC20A1 SLC22A5 SLC23A2 SLC25A1 SLC25A15 SLC25A23 SLC25A37 SLC25A38 SLC25A5 SLC25A6 SLC27A6 SLC2A1 SLC2A11 SLC2A3 SLC2A4RG SLC2A5 SLC2A6 SLC31A1 SLC33A1 SLC35A1 SLC35A5 SLC35B1 SLC35E2B SLC38A1 SLC38A10 SLC3A2 SLC4A2 SLC4A3 SLC52A1 SLC67A1 SLC67A2 SLC6A9 SLC7A10 SLC7A4 SLC8B1 SLC9A2 SLC9A7 SLCO2A1 SLFN12 SLIRP SLIT1 SLIT2 SLK SMAD7 SMAGP SMARCA2 SMARCA4 SMARCAL1 SMARCD2 SMARCE1 SMC2 SMC4 SMC6 SMCHD1 SMG6 SMIM8 SMNDC1 SMOX SMPD3 SMPDL3A SMS SMTN SMURF2 SMYD5 SNAP29 SNAPC1 SNCAIP SNCB SNCG SNF8 SNRK SNRNP200 SNRNP40 SNRPA1 SNRPB SNRPC SNRPD1 SNRPD3 SNRPE SNRPF SNRPG SNU13 SNW1 SNX13 SNX27 SOCS1 SOCS3 SOCS6 SORD SOX13 SOX17 SOX21 SOX4 SP140 SP3 SP4 SPAG16 SPATA2 SPATS2L SPC25 SPDL1 SPI1 SPOCK3 SPON2 SPRED2 SPX SQSTM1 SREBF1 SRGAP3 SRM SRP54 SRP9 SRPK3 SRPRB SRRM1 SRSF3 SRSF7 SS18L1 SS18L2 SSH3 SSPN SSR1 SSR2 SSR3 SSR4 SSRP1 ST13 ST8SIA3 STAG1 STAM2 STAMBP STAP1 STARD5 STAT1 STAT6 STK17A STK24 STK25 STK38 STK39 STMN1 STMN3 STOM STOML1 STON1 STRAP STRN4 STUB1 STX17 STX8 STXBP2 STXBP5L SUB1 SUCLG2 SUGCT SUPT16H SUPV3L1 SUV39H1 SUV39H2 SUZ12 SYF2 SYNCRIP SYNGR1 SYPL1 SYT11 SYT13 SZT2 TAB2 TACC3 TACSTD2 TADA3 TAF11 TAF4 TAGLN3 TARS1 TASL TATDN2 TAX1BP3 TBC1D12 TBC1D13 TBC1D22A TBC1D5 TBC1D8B TBC1D9B TBCB TBL1XR1 TBL3 TBP TBPL1 TBX5 TBX6 TCERG1 TCF20 TCF7 TCIRG1 TCN1 TCTA TDG TDP1 TDRD7 TEAD1 TECR TEDC2 TEFM TELO2 TENT4A TEP1 TERF2IP TES TESK1 TESK2 TET3 TEX10 TEX261 TEX264 TFAP2A TFB2M TFDP2 TFF3 TFG TFPI2 TGFB2 TGFBI THADA THAP10 THBD THBS1 THBS4 THNSL1 THOC6 THSD7A THYN1 TIE1 TIMELESS TIMM23 TIMM9 TIMP1 TIMP3 TIMP4 TINF2 TIPIN TIPRL TJP1 TLE1 TLN1 TLR5 TLR6 TM6SF1 TM9SF4 TMBIM6 TMC5 TMC6 TMCO1 TMCO6 TMED1 TMED10 TMED2 TMED3 TMEM106B TMEM109 TMEM11 TMEM121 TMEM134 TMEM144 TMEM147 TMEM14B TMEM158 TMEM168 TMEM176B TMEM184B TMEM185B TMEM187 TMEM214 TMEM222 TMEM259 TMEM33 TMEM35A TMEM40 TMEM53 TMEM59L TMEM97 TMF1 TMOD2 TMOD3 TMPO TMSB10 TMUB2 TNFRSF10B TNFRSF12A TNFRSF21 TNFRSF4 TNFSF12 TNFSF8 TNK1 TNKS TNNI3 TNNT1 TNRC6B TNS3 TOLLIP TOMM34 TOMM70 TOP2A TOP3A TOPBP1 TOR1A TOR1AIP1 TP53 TP53BP2 TP63 TP73 TPCN1 TPGS2 TPI1 TPK1 TPM1 TPP1 TPPP3 TPX2 TRA2B TRAM1 TRAM2 TRANK1 TRAPPC10 TRAPPC3 TRAPPC4 TRAPPC6A TREM2 TRIAP1 TRIB3 TRIM13 TRIM21 TRIM28 TRIM36 TRIM45 TRIM66 TRIM8 TRIP13 TRNAU1AP TROAP TRPM2 TRPS1 TRPV2 TRPV4 TSC22D2 TSHZ2 TSLIG3A TSNAX TSPAN14 TSPAN15 TSPAN2 TSPAN4 TSPAN6 TSPAN8 TSR1 TST TTC19 TTC31 TTK TUBA4A TUBA8 TUBB6 TUBGCP2 TUFM TULP3 TXK TXLNA TXNDC9 TXNL4A TXNRD1 TYK2 TYMS TYROBP UAP1 UBA2 UBA5 UBA52 UBE2A UBE2C UBE2D2 UBE2D4 UBE2E1 UBE2H UBE2I UBE2L3 UBE2M UBE2N UBE2S UBE2Z UBE4A UBR2 UBR4 UBR7 UBXN4 UCHL5 UCP3 UGCG UIMC1 UMPS UPB1 UPF3A UPK1A UQCR10 UQCRC2 UQCRQ URB2 URM1 UROS USP1 USP12 USP22 USP24 USP25 USP27X USP33 USP5 USP8 UTP11 VAMP3 VAPA VAT1 VCP VCPIP1 VDAC1 VEGFA VEGFD VGLL3 VGLL4 VIPAS39 VKORC1 VOPP1 VPS35 VPS35L VPS45 VPS4A VSTM4 VWA8 WARS1 WASF2 WBP1L WDHD1 WDR19 WDR3 WDR37 WDR43 WDR44 WDR46 WDR47 WDR74 WDR82 WDTC1 WEE1 WFDC1 WHR1 WNT4 WWC3 XDH XK XPOT XRCC4 XRCC5 XYLT2 YIF1A YKT6 YOD1 YPEL1 YPEL5 YRDC YTHDF1 YTHDF2 YWHAZ YY1AP1 ZBBX ZBED2 ZBTB1 ZBTB22 ZBTB24 ZBTB6 ZBTB7B ZC3H11A ZCWPW1 ZDHHC6 ZFAND1 ZFP2 ZFP36L1 ZFP36L2 ZFP37 ZFYVE26 ZKSCAN8 ZMIZ1 ZMPSTE24 ZMYM1 ZMYM3 ZMYM5 ZNF106 ZNF154 ZNF185 ZNF202 ZNF22 ZNF224 ZNF234 ZNF235 ZNF264 ZNF268 ZNF273 ZNF280B ZNF334 ZNF335 ZNF384 ZNF385D ZNF395 ZNF419 ZNF428 ZNF44 ZNF442 ZNF451 ZNF467 ZNF512B ZNF544 ZNF562 ZNF576 ZNF609 ZNF614 ZNF654 ZNF692 ZNF7 ZNF750 ZNF768 ZNF770 ZNF771 ZNF79 ZNF813 ZNF821 ZNHIT3 ZSCAN32 ZSCAN9 ZWINT ZXDC
